Paper: PMC6344461
Gene lists read by software from the paper's tables and supplementary files (Rummagene). Names were converted to human gene symbols, whatever the organism studied; row order is not kept.

Column: Table_1.XLSX-Sheet1-gene
Caption: Nineteen patients had limited tumor tissue NGS, **1**  Click here for additional data file
Genes (45): AKT1, ALK, APC, AR, ARID1A, BRAF, BRCA1, BRCA2, CCND2, CCNE1, CDH1, CDK4, CDK6, CDKN2A, DDR2, EGFR, ERBB2, FBXW7, FGFR1, FGFR2, GATA3, GNAS, IDH1, KIT, KRAS, MAP2K1, MAP2K2, MAPK1, MET, MLH1, MTOR, MYC, NF1, NOTCH1, NRAS, NTRK1, NTRK3, PDGFRA, PIK3CA, PTEN, RAF1, RB1, RET, SMAD4, TP53
